Paper: PMC3439153
Source: Rummagene, which extracts columns of genes from supplementary tables. Genes are given as human symbols even where the study used another organism, and not in the table's order.

Column: NIHMS381381-supplement-10.xlsx-Length_Count-Factor; NIHMS381381-supplement-10.xlsx-Element_Count-Factor
Genes (126): TAF1, RAD21, GATA1, GTF2B, TBP, NFE2, TRIM28, FOXA1, REST, E2F6, BRCA1, SLC22A2, CTCFL, SIX5, ZNF143, ELF1, FOXA2, SREBF1, BATF, RFX5, POLR2A, TAL1, JUNB, HNF4A, BDP1, IRF4, HDAC8, PAX5, NFKB1, PBX3, CCNT2, GATA2, ATF3, SMARCC1, BRF1, CHD2, NANOG, MEF2C, SP2, HSF1, GTF3C2, STAT3, SETDB1, BHLHE40, POU5F1, SUZ12, SMC3, GABPA, WRNIP1, SP1, NRF1, TFAP2A, E2F1, POU2F2, NR4A1, E2F4, KAT2A, ESRRA, SPI1, POLR3A, TAF7, BCL3, HNF4G, ESR1, SREBF2, NFYA, BRF2, FOS, CEBPB, MAX, PPARGC1A, USF2, CTBP2, XRCC4, NR2C2, ZZZ3, TCF4, STAT1, MAFK, MEF2A, TCF12, PRDM1, NR3C1, YY1, H2AZ1, FOSL1, HDAC2, MAFF, BCL11A, ZBTB7A, ZNF274, CTCF, EGR1, SRF, ELK4, MYC, THAP1, SUPT20H, HMGN3, MXI1, EBF1, ZNF263, IRF3, ZBTB33, SIRT6, BCLAF1, JUN, SMARCA4, SMARCC2, STAT2, IRF1, USF1, FOSL2, GTF2F1, ZEB1, HEY1, TFAP2C, JUND, NFYB, SIN3A, RXRA, NELFE, ETS1, EP300, SMARCB1, GATA3

Column: NIHMS381381-supplement-8.xlsx-Sheet1-HGNC_name
Genes (119): SMARCA4, FOSL2, CEBPB, IRF3, POLR3G, FOXA1, ELK4, CTCFL, FOSL1, PPARGC1A, TFAP2C, SRF, GATA2, HDAC2, ETS1, ESRRA, EBF1, SMARCC1, BCLAF1, STAT3, NR2C2, SETDB1, TFAP2A, PAX5, NANOG, STAT1, NELFE, POU2F2, BCL3, GATA1, POU5F1, NFE2, MEF2C, ATF3, E2F1, WRNIP1, SMC3, ZNF274, CHD2, SIN3A, IRF1, RFX5, CCNT2, CTBP2, BRF2, ZZZ3, THAP1, TRIM28, GATA3, HSF1, E2F4, POLR2A, ZBTB7A, SREBF1, TCF7L2, MAFK, REST, JUND, RAD21, POLR3A, BDP1, NFKB1, ZNF263, TAF1, PBX3, SP1, ZBTB33, TCF12, SP2, HNF4A, USF2, BRF1, MEF2A, BHLHE40, SIX5, SMARCB1, FOXA2, NRF1, IRF4, GTF2B, BRCA1, YY1, NFYA, SUZ12, EGR1, BCL11A, TAF7, ZNF143, SPI1, GTF3C2, JUN, CTCF, EP300, E2F6, BATF, FOS, ZEB1, NR3C1, NFYB, SMARCC2, MAFF, ELF1, ESR1, PRDM1, JUNB, TBP, MAX, USF1, TAL1, RXRA, HMGN3, GABPA, MYC, HNF4G, SIRT6, GTF2F1, STAT2, HDAC8, MXI1

Column: NIHMS381381-supplement-4.xls-Whole_genome-HGNC_TF1
Genes (113): ZBTB7A, CHD2, STAT1, NR3C1, RAD21, ZNF263, MEF2C, CTBP2, RXRA, FOXA1, MAX, BRCA1, STAT2, SIX5, NFYB, BATF, FOSL2, GATA1, SP1, HMGN3, CTCF, SRF, EP300, SMARCB1, HDAC8, YY1, GATA2, TBP, GTF2F1, GTF3C2, SMARCA4, GTF2B, MXI1, NELFE, EGR1, CTCFL, ZZZ3, MYC, REST, HNF4G, POU2F2, NR2C2, CEBPB, SREBF1, TFAP2C, SIN3A, E2F1, TCF12, MAFK, JUN, FOXA2, PPARGC1A, E2F4, BHLHE40, NFKB1, BDP1, HNF4A, RFX5, TAF1, JUND, TFAP2A, ELK4, SPI1, POLR2A, ATF3, ETS1, BCLAF1, JUNB, ELF1, SMARCC1, THAP1, TCF7L2, TAL1, NFE2, SUZ12, STAT3, SIRT6, FOSL1, NRF1, WRNIP1, NFYA, EBF1, TRIM28, ESRRA, ZEB1, MEF2A, BCL3, TAF7, USF1, FOS, BCL11A, IRF1, PRDM1, CCNT2, SP2, SMARCC2, POLR3A, NANOG, IRF4, GABPA, POU5F1, PAX5, ZBTB33, SETDB1, E2F6, PBX3, IRF3, HDAC2, HSF1, ZNF143, USF2, SMC3, MAFF

Column: NIHMS381381-supplement-4.xls-Whole_genome-HGNC_TF2
Genes (110): NANOG, BCL3, ZZZ3, BHLHE40, HSF1, POU5F1, ZBTB7A, GATA1, GTF2F1, STAT2, CEBPB, RAD21, HDAC8, THAP1, EBF1, SIN3A, IRF4, ETS1, SMARCA4, POLR3A, MAFK, EP300, EGR1, FOXA1, ZNF143, PBX3, TRIM28, NRF1, SUZ12, REST, PRDM1, MEF2C, ATF3, TBP, SP2, MAX, NFYB, TAF1, STAT3, GABPA, TFAP2C, HNF4G, FOSL2, NELFE, TAL1, ESRRA, FOXA2, TCF7L2, WRNIP1, HMGN3, NFE2, MEF2A, FOSL1, CTCFL, NFYA, ZNF263, IRF1, SPI1, E2F4, E2F6, SMC3, FOS, GATA2, HNF4A, CCNT2, GTF3C2, USF1, TCF12, YY1, SETDB1, NR3C1, TAF7, ZEB1, NFKB1, SRF, MYC, HDAC2, JUNB, ELF1, CHD2, ZBTB33, MXI1, BCL11A, ELK4, BRCA1, BATF, SMARCC1, STAT1, SREBF1, RFX5, SIRT6, GTF2B, SP1, JUND, NR2C2, CTCF, IRF3, MAFF, POU2F2, JUN, SMARCB1, TFAP2A, RXRA, POLR2A, USF2, BCLAF1, PAX5, E2F1, SIX5, CTBP2

Column: NIHMS381381-supplement-4.xls-Promoters-HGNC_TF1
Genes (115): USF1, THAP1, SMARCC2, POLR3G, E2F1, SREBF1, HDAC8, BRCA1, GTF2B, HNF4A, NRF1, TBP, JUN, HNF4G, SIN3A, GATA2, YY1, GABPA, IRF1, RXRA, CCNT2, MAFF, NELFE, EBF1, NR3C1, BCL11A, SIX5, NANOG, ATF3, E2F4, STAT3, FOSL2, CTCF, MEF2A, BCL3, SRF, STAT1, MXI1, IRF4, SPI1, SMARCC1, NR2C2, PRDM1, HDAC2, USF2, NFYB, TCF12, ELF1, TCF7L2, EGR1, SP1, NFE2, JUND, BATF, SETDB1, MAFK, SP2, SUZ12, MEF2C, TAF7, POLR3A, BCLAF1, JUNB, MAX, TFAP2A, NFYA, CTCFL, TAF1, CHD2, BRF1, FOXA1, ETS1, SMARCB1, SIRT6, CTBP2, ZNF143, FOSL1, TRIM28, GTF3C2, ZZZ3, SMC3, BHLHE40, RFX5, FOXA2, GATA1, TFAP2C, ZNF263, ESRRA, BDP1, STAT2, GTF2F1, REST, WRNIP1, E2F6, PBX3, NFKB1, HMGN3, ZEB1, MYC, PAX5, IRF3, EP300, ZBTB33, POLR2A, SMARCA4, HSF1, FOS, ZBTB7A, TAL1, ELK4, CEBPB, RAD21, POU2F2, PPARGC1A, POU5F1

Column: NIHMS381381-supplement-4.xls-Promoters-HGNC_TF2
Genes (109): MAX, SPI1, ZZZ3, SP2, BRCA1, FOSL1, HMGN3, TFAP2A, SUZ12, TAF7, TCF7L2, TRIM28, WRNIP1, ZNF263, SIX5, SIN3A, ZEB1, SREBF1, ATF3, NFE2, EGR1, TFAP2C, PAX5, IRF1, EBF1, TAL1, SMARCC2, JUND, HSF1, ESRRA, BCL11A, ZBTB33, NFYA, GTF2B, MEF2C, CTBP2, POU5F1, NR2C2, RAD21, ZNF143, IRF4, CEBPB, FOSL2, BCLAF1, NFYB, ELF1, YY1, SMARCB1, BCL3, THAP1, JUNB, HNF4A, USF2, REST, FOXA1, E2F6, BDP1, TBP, MEF2A, ZBTB7A, NANOG, MAFF, CCNT2, PBX3, POLR2A, STAT3, GTF3C2, NFKB1, HDAC2, TAF1, NR3C1, HDAC8, SP1, SRF, CHD2, PRDM1, MXI1, GTF2F1, SMARCC1, E2F4, E2F1, GATA1, SETDB1, USF1, HNF4G, GATA2, CTCFL, FOXA2, TCF12, IRF3, STAT2, POU2F2, MAFK, EP300, ETS1, SMC3, POLR3A, JUN, FOS, BATF, BHLHE40, ELK4, RXRA, STAT1, MYC, NRF1, GABPA, RFX5, CTCF

Column: NIHMS381381-supplement-4.xls-Intergenic-HGNC_TF1
Genes (107): STAT2, ZBTB33, RAD21, BRCA1, SMARCC2, GTF3C2, E2F1, EGR1, ELF1, ZNF263, HDAC2, ZNF143, NFE2, BATF, USF2, NR2C2, NELFE, SIN3A, STAT1, FOSL1, BCL11A, PBX3, CCNT2, JUN, FOXA2, POU5F1, SRF, PAX5, NANOG, TCF12, E2F6, SMARCB1, MEF2A, E2F4, TAF1, FOSL2, STAT3, POU2F2, HMGN3, NR3C1, POLR3G, SPI1, THAP1, FOS, PRDM1, BCL3, REST, EBF1, YY1, NFYB, SMC3, MAX, MEF2C, ETS1, SIRT6, WRNIP1, USF1, HNF4A, ZBTB7A, NFKB1, TAF7, CTBP2, ESRRA, SMARCA4, FOXA1, MXI1, CEBPB, POLR3A, ATF3, GATA1, SP1, GTF2F1, GABPA, RXRA, TFAP2A, JUND, HDAC8, GTF2B, TBP, CTCFL, TCF7L2, ZEB1, HSF1, MYC, SP2, EP300, NFYA, TAL1, IRF1, CHD2, MAFK, BHLHE40, SREBF1, JUNB, CTCF, BCLAF1, NRF1, ELK4, IRF4, BDP1, TFAP2C, RFX5, SMARCC1, HNF4G, POLR2A, GATA2, SIX5

Column: NIHMS381381-supplement-4.xls-Intergenic-HGNC_TF2
Genes (90): E2F6, SP1, BCLAF1, FOS, MYC, CTCF, GTF3C2, PAX5, BCL11A, HMGN3, MAFK, SIX5, ZEB1, POU2F2, RFX5, BCL3, TCF12, SIRT6, BATF, E2F4, GABPA, JUN, FOXA1, ATF3, SP2, MEF2C, GATA2, MAX, TRIM28, SMC3, TCF7L2, STAT3, RXRA, RAD21, NFE2, FOSL1, MXI1, NR3C1, STAT1, YY1, SPI1, SUZ12, ZBTB33, SETDB1, CTBP2, EGR1, BRCA1, TBP, POU5F1, GTF2B, FOSL2, ELF1, ETS1, NR2C2, EBF1, PBX3, POLR2A, NFKB1, TAL1, MAFF, USF2, SRF, JUNB, EP300, SMARCC1, MEF2A, IRF4, HNF4G, TAF1, SIN3A, HDAC2, CHD2, REST, FOXA2, USF1, JUND, BHLHE40, TFAP2A, NANOG, POLR3A, TFAP2C, PRDM1, TAF7, CCNT2, GATA1, CTCFL, ZNF143, ZBTB7A, HNF4A, CEBPB
